Paper: PMC3531267
Source: Rummagene, which extracts columns of genes from supplementary tables. Genes are given as human symbols even where the study used another organism, and not in the table's order.

Column: 1471-2105-13-72-S4.xls-supplementary_table_3-Unnamed_5
Caption: as a partner. For example, although PADC reported five interactions in CD (Additional file **4**)  Additional file 4Table S3. Two-order interactions from episis for Crohn’s disease and bipolar disorder  Click here for file
Genes (7): MRPL15, IKZF2, IL23R, FOXQ1, ATG16L1, ULK4, ARB2A

Column: 1471-2105-13-72-S4.xls-supplementary_table_3-Unnamed_11
Genes (10): PDYN, ARB2A, FOXQ1, IKZF2, SLC44A5, ULK4, DAAM1, BSN, SLC13A3, ZNF300
